Paper: PMC12158839
Gene lists read by software from the paper's tables and supplementary files (Rummagene). Names were converted to human gene symbols, whatever the organism studied; row order is not kept.

Column: 401_2025_2894_MOESM4_ESM.xlsx-Tabelle1-Unnamed_6
Genes (87): ARID1A, FANCC, TET1, PTCH1, ETV4, AR, DNMT1, NTRK1, MYC, USP8, SF3B1, CEBPA, MEN1, CDK12, RB1, CUX1, BRCA2, KDR, RECQL4, SETD2, ARID1B, ESR1, RUNX1, SPEN, GNAS, PLCG2, ATM, ERCC3, LRP1B, TCF7L2, NRG1, KMT2C, AXIN1, SMO, MSH3, ANKRD11, LATS1, ROS1, NTRK2, FOXA1, PALB2, CSF1R, PDGFRA, ERCC4, PTPRD, KMT2D, MET, EPHB1, NCOA3, LATS2, ERBB3, APC, TNFAIP3, FANCI, BCR, DOT1L, BCL2L11, FBXW7, MLH1, ALK, ATRX, GNAQ, BCOR, INSR, ETS1, MED12, ARID2, FLT4, PTPRS, ZFHX3, SDHC, ERCC5, FAT1, H3-3A, MSH6, CSF3R, CHEK2, BCORL1, POLE, NBN, NOTCH2, MAP3K1, PMS2, NOTCH4, MAPK1, NF2, CD79A

Column: 401_2025_2894_MOESM6_ESM.xlsx-Sheet_1-UCSC_RefGene_Name
Genes (1088): PLD5, CELSR2, TMEM245, RCBTB1, DBX1, RASGRF2, AK8, AGBL1, SLF1, ADCY9, FAM180B, TTC22, CACHD1, RXRA, ZBTB17, ADCY8, SAXO5, ELL, CDO1, CTSZ, BAZ1B, GRHPR, POMT2, AP1S3, MPP4, GPR88, TRIM40, CIPC, KDM4B, VENTX, SCG2, ARC, GRIN3A, TCFL5, DUSP18, METRN, KCNB1, SHISA5, OSM, FYB2, TTC4, IRS2, SLX9, EDN2, FAM107B, ACSBG1, DHH, CACNG8, IRF4, ADCY3, MGMT, TTYH2, PLEKHM3, RFTN1, TSBP1, TM4SF5, SHF, TNFSF8, ANKRD13A, PAPLN, JAK3, MDN1, CARD6, ZFAND3, DAB2IP, KCNIP1, OR14J1, ANKRD10, SPSB1, ACTC1, KIAA1328, PSORS1C1, MKX, KIF1A, TSPAN16, RASGEF1C, ANO1, SEMA3F, INPP5J, TRMT61A, LRRN4CL, SKIDA1, MYLK4, LLGL1, FLT1, ZNF598, MFAP4, IFT38, FURIN, DCAF7, FILIP1, BIN2, DISP2, SDHAF2, GULP1, NPM2, IQGAP1, ZNF787, OR4N5, LBP, ELMO3, CBY2, NDUFS6, CDK5R1, SIX5, BTBD17, FZR1, TIMP2, GPR161, BMPER, EXTL1, ADARB2, RFX8, SNTB2, SLC16A7, ZNF593, SCGB2B2, MYLK2, ZNF532, ANGPT1, FAM43A, IL40, DHX35, CRHR2, BHLHE41, SMUG1, CLDN9, TMEM184B, ITGA2B, SEPTIN1, C19orf25, GLIS2, CDC42EP2, MYOM2, HRH2, DUSP22, ADSS1, MS4A8, DLEU7, GRN, FTO, PLPP4, FREM3, CHADL, GUCY2D, LY6G6D, BOD1L1, JOSD2, CMTM8, FBXO36, CROCC, FAR1, PMP2, ARHGEF28, SESTD1, SERP2, THBS3, ANO10, ZFP64, FMO1, MYL10, WDFY2, ARMC2, PGM5, AMFR, RRP15, ARSB, TUBB8, GAS7, ATP8B4, MYOC, ANKH, SLC9A9, LAMB2, RCAN2, APCS, PBX1, LRPAP1, PXDN, TMEM120B, NTMT1, FBXW4, FAM171A2, PNMA8B, NAV3, IRS1, CA9, ADGRG3, NTN1, CCDC28B, SPNS3, PIGS, SUSD3, THSD7B, TOLLIP, XRCC1, RGCC, BARX2, SLC6A1, PIP4K2A, TLN2, TEX26, KRCC1, DEDD2, CLIC3, LBH, SPATA2L, AEBP1, ASCL2, CACNA1B, GTF2F2, SLMAP, ADGRD2, ENC1, VWA5B1, ANAPC15, MEX3D, ZFTRAF1, PRRX2, ZACN, BRINP2, PRTN3, GATD1, CA8, MYH15, HS3ST3A1, PLEKHH2, ANKRD33B, CCBE1, PRLHR, SFTPD, CCL2, NAGS, RGL1, RAI1, ZNF608, EPAS1, EPB41L1, TMEM132E, ANKFN1, NKX6-2, ACSM4, CCN5, ANKLE1, JPH3, ESPNL, NMNAT3, SIRT4, S100A3, CCL18, GRIK3, CRB1, LPIN1, ABCF2, OPTC, POLR1D, NTSR2, GRIP1, APCDD1, PLD6, WWP1, CPLX1, ZFTA, WDR86, PGAM2, GPX7, MYC, RAB31, WNT9B, ZNRF1, WIZ, RCSD1, ADCY2, SEMA4C, BICC1, ZBTB46, RSPO3, HEYL, NHERF1, C9, MTNR1B, MEAF6, PDXP, CLSTN2, BSN, LSMEM2, MSI1, SLC52A3, TMEM181, SLC46A1, TRAF7, SLC25A22, KAT2B, CCDC9, DENND6B, ZNF474, RYR3, RIN2, SHH, SUSD6, RASAL3, SUN2, NKD1, ANKRD46, CCDC167, GPD1, PLEKHG1, LGALS7B, USP2, PRKCH, MIMS2, MROH6, FOXJ1, SLC16A12, FMNL1, SLC25A1, EIF4A3, CIMIP2C, MMRN1, ADAMTS3, CASQ1, ARPC3, OR1J4, HRCT1, USP31, ANXA1, DHRS3, CABCOCO1, SLC19A1, PITPNA, ARHGAP27, BHLHE40, AIRE, RRP36, WFDC1, ANKRD6, NTAQ1, RPA2, DHCR24, FSIP1, DAAM2, ARHGAP31, ECT2L, KIAA0513, RHO, ALPK3, TSC22D4, FER1L5, SRRM4, OAZ2, PHC1, RMND5B, NAP1L4, GATAD2B, NRARP, ADCY7, SHB, SLC18A2, FHAD1, TTPA, KCNF1, ADAMTSL1, SLC38A8, STAT5B, WFDC11, SPAG16, ACAP1, EMILIN1, MN1, PLXNC1, KLHDC8B, GLIS1, DAGLA, DENND1C, APOA4, MINAR1, PDSS1, EML6, LIPG, GPR65, SNX17, CFAP92, PADI6, VWA3B, CLEC3A, ARID5B, CYGB, NOTCH1, GRK5, FNDC5, NPPB, B4GALNT1, OBI1, SYTL1, USP13, HUNK, DIPK1C, TUBA1C, SERPINB6, NTMT2, MUS81, ETV5, FZD3, FYN, TMEM120A, FAM168B, AGK, ESRRA, FRMD4B, MYO15A, HLA-DPB1, KRT31, PPDPF, PYROXD2, RCBTB2, SBSPON, TSPYL5, FOXS1, INPP5B, SLC6A18, ITPR2, QSER1, SYNE3, SAFB2, MMUT, ALDOC, GSTA4, KPTN, DMWD, CFAP157, PTMS, OR4C15, ITPRIP, PNRC1, ZSCAN20, DDIT4, LOC728392, NETO2, SLC17A6, CYRIA, MMP23B, CX3CL1, KRT9, BBOX1, ITIH3, CPA1, ARHGAP45, MPPE1, SIGLEC1, SLC25A10, NMU, GET4, TMEM72, SPRING1, GSX1, ABCC6, AKT2, WDFY4, MPL, PIK3R5, NPLOC4, CTXN1, CPNE2, MCU, S100B, FARS2, MAPK8IP1, ADAMTS5, CD5, PTGER2, CPNE4, SLC1A7, RAB8B, CCSAP, GXYLT2, SPOCD1, TMEM43, FSTL1, MAP3K7CL, ZMYM4, ZNF844, RNF157, CATSPERZ, COBL, ANKRD40CL, GPANK1, TMEM88, TMC3, SNX27, AMOTL2, COL15A1, KIAA1614, CCDC57, RTL6, NACC2, ARHGEF12, VPS37D, LRFN1, TMPRSS5, MPV17L2, NECTIN4, PAQR4, NLN, ACAP3, TTC39C, RUNX1, PSKH1, COL22A1, KRT32, DPT, GPR61, SPC25, CEP250, OR10C1, OR10G4, SLC25A23, S1PR4, SPC24, MAP3K1, RIMS3, KLHL25, ZNF454, NTN3, ERCC3, SUPT6H, CPNE3, SMURF2, EMID1, ZFPM2, ARHGEF10L, GCNT3, ADGRB2, FGF2, ZNF106, XYLT2, SPIRE2, UGT8, TAOK3, ADGRD1, ARL8A, NR5A1, CHST3, CDIP1, FEZ1, CFAP91, CDH2, MAPK12, RAB15, TAFA1, SCGB1D2, ZNF672, CDC42EP4, FABP7, ZNF513, HS3ST4, METTL8, PCK1, HOOK1, APBA3, LIN9, OR10V1, ST8SIA1, PPP1R16B, ATOSA, DNHD1, BST2, HAPLN1, EVA1A, B3GLCT, AGPAT5, LRIT1, HK3, IGFBPL1, TM4SF19, ZNF536, LMTK3, BLM, LOXL1, ABAT, IL36R, SLCO4A1, NHLRC4, GALNT7, RILPL2, CLK3, DLL1, C1orf115, RNF130, BLK, KCTD10, WWOX, PLCB2, RBM20, USP40, CYP2S1, NEK4, TMIE, TET1, GINS4, PISD, TCF23, CACNG1, NIPSNAP3B, XIRP1, PTPRG, PIK3R2, STMN4, MMP28, JAM2, IMMP2L, PER2, RAB26, NRG1, WDR88, GRHL3, SH3TC1, STK17A, PHKG1, APBA1, SOWAHB, SLCO2A1, METRNL, ARID3A, CCDC177, FAM135B, SORBS2, SESN1, ATP13A4, NTSR1, PER3, DTX1, GDF11, CFAP45, SOX18, SHC3, SYT4, RHCG, INHBC, SEC14L3, PPP2R1B, CCDC8, LRMDA, SHC4, EPHX1, ARHGAP23, OVCH1, DIRAS3, SLC41A1, PMP22, KCNJ3, RORA, TG, TNFAIP2, OR1A1, RAPGEF2, FAM170B, CELSR1, IRGQ, CACNA2D1, RAPGEFL1, LAMB1, CAP2, PALS1, PRSS58, MAP3K11, RB1, SNX8, TNKS, RUFY4, MMP17, CRTAC1, HLA-E, RGS16, TRIM62, NMRK2, SPRY2, SLC9A1, TCHH, TRAPPC9, HEMK1, AKAP8L, CALCOCO2, SLIT2, SH2D6, CUEDC1, FNIP2, KATNIP, CDCP2, SLC16A4, TRIP11, STING1, EFCAB8, YTHDF3, TUB, BTNL9, ZNF516, PSMB7, PFKFB3, NUAK1, CPEB4, DIDO1, CABLES2, RASL11B, CDH1, MPDZ, THAP4, HKDC1, ANKRD39, TRIL, RHBDL2, ZNF875, KCNG2, CPE, STX18, SUSD2, CLVS2, SYDE2, NRIP3, PREB, PCSK5, SEC16B, NEO1, GPR78, B4GALNT4, SELENBP1, SLC35F1, SPON1, STK25, CCDC13, CCDC88C, PHGDH, COL14A1, CHD2, ATL3, KISS1, YEATS4, HIBADH, PLAGL2, RAPGEF5, LGALS3BP, DOCK2, CFAP410, PPP1R7, OLFML2B, PHGR1, PLXNA2, TTC33, METTL22, ELOVL5, KY, LPL, ARHGAP1, APOB, ZNF710, ITGB5, CDHR1, DIPK1B, TWSG1, TINCR, PAQR7, GPRIN2, DISP3, GRIK4, MESP1, PARVA, NLRP5, IL22RA1, TAL1, TRERF1, PBXIP1, NKX2-4, PPP1R9B, MAS1L, VAT1L, OTOS, CCDC24, TBC1D16, IL11RA, LCN12, RGS14, GUCY2C, ATP6V1B2, CDC42EP3, DPP9, NRN1L, FARP2, MYT1L, TMEM132B, MICAL2, SH2D3C, PGLYRP2, TEKT5, IFI16, STK10, PPFIBP2, RITA1, ARL15, ZFPM1, GJC2, FAM78B, ASB2, NDUFS8, TRPC6, USH2A, P2RX3, PPP1R3C, SGK2, UBTD1, GRAMD1B, LGI1, ZNF467, SLC25A18, CEP192, TNNC2, EFHD1, SLC30A10, MAP1LC3B, TMEFF2, TRPV2, LARGE2, DLG5, DOCK1, TBC1D9, WNK2, CDC42EP1, ADCK5, HS6ST1, CHL1, DRC1, HERPUD2, NKAIN2, GARNL3, MMP24, PATE1, TBR1, TTLL6, KCNK12, SLC29A3, EDC4, ALKAL2, BCAR3, GAREM2, CHD4, CA3, LY96, CACNA2D3, EXTL3, PSMB10, SARM1, SNCAIP, FAIM2, FLII, OR10AG1, BRSK2, CD93, OLR1, PPAN, MOXD1, ACTR5, TRIM72, ATG16L2, TMT1A, ADGRL3, TRIOBP, IGDCC3, DUSP16, MMRN2, PIK3C2B, ABHD14A, NMT1, FCN1, OR2H1, NXPH2, PPP2R2C, CPA2, BMP7, GRAMD4, GGT1, HTT, NUB1, MUC16, STON2, ADAMTS19, MTR, TEDC1, SLC8B1, MTMR7, EIF4E1B, HOXB1, CHD7, CELF3, PARP6, CKB, SH2D7, TRIP6, INTS3, IFNL1, NKX3-1, ARMC9, RHOJ, CRIP2, PKD1L1, CARD11, TECTA, GADD45GIP1, RPL18, SYT12, CDH11, FEZF2, DCHS1, SCIMP, TRPV3, SPART, CMTR1, RNPEPL1, GRTP1, CCL5, GSG1L, PSTPIP1, DCLK1, TRARG1, CBR3, SSTR3, MYT1, SNTG2, AP1S1, RAB36, NDST4, PLEKHG7, CFAP221, KCNH8, NXN, MAN1C1, PRRC2A, NRP1, TSPAN18, LRRN1, CPSF4L, GPT, KCNMB4, LRRC14B, IL17RD, PNMA1, ST3GAL2, KRT71, GPR37L1, AGT, LMO4, F2R, CLEC2L, NFIB, ZNF217, ITGA7, SYN3, EP400, SS18L1, HDIP1, KIF21A, KLHL36, WBP2, PLEKHM2, NWD2, CNTN4, SOCS2, KLHDC4, ARHGEF17, SORCS3, MGAT4C, CAPN5, ADAM10, FRYL, EIPR1, AXIN2, NKX2-8, HLX, OR10G9, ARHGEF26, LCNL1, UBR5, C16orf82, FBXL22, OXCT1, UNC5A, EPHB3, SHISA7, RADIL, NIBAN2, IQCK, PDGFRB, PPARGC1A, TNFRSF9, ABCB8, LRRC74A, C16orf78, LDLRAD3, COQ8A, PLEKHO2, LMNTD1, LRP6, DNAAF9, TMEM91, KIAA1755, ZHX2, FAM120B, ASB16, YJEFN3, SPATA17, BRAP, APCDD1L, LAG3, TNFRSF1A, MARCHF9, OSBP2, DCC, WNK4, FAM222A, ABCA4, RLBP1, USP43, GJB7, LRCH4, MFAP5, NKD2, CRTC2, EFEMP2, SEPTIN5, ZNF775, DENND2C, ARF5, PLA2G3, BUB1, GNA12, SEPHS1, DEFA5, APEH, KCTD5, CIITA, EMP2, MBD6, DLX4, OXNAD1, LOXL2, HES5, ST6GALNAC2, GCSAML, MNAT1, SLC4A11, MAN1A1, IKZF1, XKR7, GFPT2, FNDC7, HOXD13, CALM3, KRT19, PDE6H, VSTM4, KIRREL1, LSAMP, ITGB3, SAP30BP, MICB, RAB38, KCNK5, FGD2, CEACAM7, MYO16, TOGARAM2, ANKAR, PDSS2, HERC3, RDH5, RP1L1, KLHDC8A, NUDT14, MTHFD1L, SCIN, STPG1, PIK3C2G, RSPH14, CLNK, COL27A1, ZC3H7B, EVC, CPEB3, TMEM179, SRSF12, SMIM20

Column: 401_2025_2894_MOESM6_ESM.xlsx-Sheet_1-gene_name
Genes (1791): NUB1, NUDT14, SLC52A1, EPAS1, CDH2, LMTK3, MOG, CNGB1, DCLK1, SLC16A12, RBP1, SCGB2B2, HEMK1, APBA1, ABCC6, GRK1, FCN1, NRXN1, GALNT3, CTXN1, FOLR1, PMP2, ZMYM4, CEBPA, SDHAF2, ADGRL3, ALPK3, C2orf80, EIPR1, ZNF608, OR1A1, GFRA2, CMTM5, FREM3, COL14A1, GRM2, SEMA7A, LRSAM1, GFOD2, RITA1, MS4A14, TAGLN, IQCK, PARVA, PARP6, PPDPF, TINCR, CTNNA2, VWA3B, BORCS6, ANKRD10, SIRT4, COG5, LARGE2, PYHIN1, RIN2, HTT, FGFR3, CACNB1, NTN1, STAU2, ARPC3, MTHFSD, CLEC3A, AGBL1, AMFR, RGL2, CCRL2, ST8SIA1, FHAD1, TTC39C, TBC1D9, LRRC14B, TNNC2, RHCG, SLC67A1, TET1, ZBED3, ARMC9, NLN, AIFM3, PPAN, KIT, MTMR7, MTRFR, HLX, FAM170B, METTL22, ELOVL5, TMIE, RAB15, FNDC7, PAPLN, TRMT61A, SERP2, RXRA, GPR37L1, MAPK10, MIMS2, NHSL1, ZNF516, PHGDH, GPR78, SIGIRR, MFAP5, ADCK5, LY9, FSIP1, PIRT, SESN1, WNT2, ZNF598, GPR88, CACHD1, LY6G6D, LCP2, GADD45GIP1, HS6ST1, TMEM51, LIPG, CELSR2, PHYHIP, USP5, STRA6, SLC2A9, BICC1, SPHK1, ZGPAT, PHACTR2, NUDT22, SYNE3, DLEU7, GSG1, APCDD1L, SLC25A23, ATG10, OR1J4, AIF1, HOXD13, PSMB10, NIBAN3, CEACAM7, RASGRP1, NKX2-4, RTEL1, CEND1, APOA4, C16orf78, PSKH1, PHKG1, IL18BP, SYDE2, PKHD1, ASB2, NLRP5, PSMB7, CPEB4, HIGD1A, CSRP1, SIL1, LIN9, SH2D3C, NPLOC4, HK1, DTHD1, CNNM2, OSM, WIZ, PDGFRB, ANKH, DGKG, CBR3, TRPV6, PHGR1, ITPRIP, PDGFA, DLX4, UBTD1, RGS16, TAP2, RORA, ASCL4, RAB27A, CSTPP1, ZNF672, PLEKHO2, CEP192, ZNF454, CPT1B, DAGLA, DPT, DIRAS3, EEIG1, ABCA4, HMGA2, STING1, DDC, RTN4R, REM1, APCDD1, DACH1, AKT3, RNF213, SAP130, FBXW8, MEX3D, GRTP1, AHCYL1, ZNF536, TRERF1, EFTUD2, CASQ1, ARL8A, ADCY2, NEU4, FAM78B, CYP19A1, UBR5, GALNT7, FNDC3B, TM4SF19, CLIC3, IRS2, HSPB3, CAPN5, CALCOCO2, PKD1L1, SLC16A4, OR10G4, MMP17, SYT4, LRIT1, AGPAT2, CALB2, CEBPD, LSP1, VPS37D, GUCY2D, CPSF4L, NMT1, SHMT2, GRM7, SNCAIP, COL4A3, TMEM184B, ACOT4, ARHGEF25, CCSAP, GLIS3, IL40, PLCZ1, RHOB, CPNE2, ESPNL, MGMT, KRCC1, NFASC, MYADM, DCAF7, COBL, FGF2, GJB7, DEGS1, TOGARAM2, KLHDC8A, PSD3, PDSS1, SH3GL3, CA9, SCG2, GAREM2, EMP2, TRIL, MYT1, KIF1A, KCNG2, KLK7, OXNAD1, TREM1, GPR61, SEC16B, MAP2K3, ATG16L2, RP1L1, CDK5R1, KRT19, CBY2, IL11RA, HSF4, TBXAS1, BMP7, SARM1, CABP2, RRBP1, CA3, SEPTIN10, C10orf62, SLC25A1, CCN5, TRIP11, ENC1, NOXO1, PPP2R2C, CIITA, SUGP2, ST3GAL2, PER3, SH3TC1, TMEM181, PRAME, HS3ST3A1, SULT1C2, LSMEM2, ANXA1, TOLLIP, RUFY4, SLC18A1, NRN1L, SPATA2L, AEBP1, TMC3, NCAM1, PLSCR4, ATP2B1, ATP6V0E2, MPV17L2, PAK4, LAMB1, ASCL2, RAB34, KRT9, ZNF710, RAB26, KDM4B, RARA, AMOTL2, GAD2, WDFY2, ATL3, MOV10L1, BPTF, NHERF2, KANSL3, IL36R, MICAL2, FZR1, NDST4, ZBTB17, CRTC1, IL22RA1, CPE, KCTD9, SLC16A3, FYN, CCN4, FAM171A2, DENND6B, ACOXL, EFCAB8, GMPPA, SIX5, PPT2, DIDO1, PANX2, SMIM20, STOML3, STX16, PSTPIP1, CUEDC1, BOD1L1, EPN2, PAQR7, PCDHGB4, RGL1, ACTC1, SGK2, GFPT2, PCCA, PPP1R18, KCTD5, CARD6, PRKACA, ARMC2, HRCT1, DLG5, OBI1, NAP1L4, PATE1, CARD11, OR5AR1, CRACR2A, ATRIP, GEMIN7, TRIP6, B3GLCT, GALP, NIBAN2, PTPRD, LY96, FNDC5, THBS3, PGAM2, MTUS1, WBP2, GPANK1, NTMT1, CACNG1, ZNF593, PANK2, ACTR3C, PLAC8, AUTS2, PPFIBP2, SHC3, TSPO, PTPRU, FRAS1, COL6A2, FSTL1, SLC41A1, KIAA0930, MTHFD1L, IL17RD, NECAP2, STK10, WNT9B, CPA1, C1QTNF7, HEYL, TATDN3, SBSPON, PIGQ, CRIP2, PLBD2, PRSS58, FRMD4B, PACRG, JPH3, FLII, NIN, COQ8A, SLC22A6, JADE1, METRNL, ATP13A4, FYB2, KCNMB2, RNPEPL1, SACK1A, DTX1, JOSD2, CEP170B, ITGA3, PBXIP1, HMGCR, CAMK2A, CFAP91, CIPC, TTYH1, CD5, RFTN1, APCS, NIPSNAP3B, FYB1, PIK3R5, TLE6, GULP1, MMP23B, KISS1, TRIOBP, RHO, CIAO2B, CDCP2, SLCO4A1, CACNG8, PIK3C2B, GUCY1A1, CD2BP2, PFN2, ANKRD39, LRP8, MAN1A1, LHPP, CRB3, SIRPB1, DHH, GATD1, ZNF875, THSD7B, TNFSF8, USP31, KRT32, HUNK, SOX6, SHC4, RIC3, XRCC3, RRP36, JAM2, ACVRL1, FER1L5, SYNE1, PLEKHM3, INPP5J, ITGB2, DAG1, USP13, CACNA1B, CTBP1, G6PC2, SNTB2, LAMB3, EMX2, PIK3R2, GALNT16, PDE2A, SLC25A22, TMEM43, ZNF775, PISD, EPB41L1, CX3CL1, C1QTNF5, LBP, HES5, DLL1, COL6A3, ZBTB4, TRPV2, GET4, UCN3, RIMS3, TRMT2A, SERPINB6, HMBS, WWTR1, ZNF513, KLHL25, EDC4, NTSR1, TNKS, MKX, ESR1, RGR, PLA2G3, ARHGAP45, SHB, LRPAP1, P2RX3, VWA1, FBXW4, MPPE1, TSPOAP1, VEGFA, PDE9A, PLEKHM2, PADI6, HS3ST4, TM4SF5, RGCC, PRKCH, GCNT3, AMT, CHADL, LRCH4, ZNF467, ACTRT3, APBA3, MEOX1, BSCL2, ABCF2, BCL2L1, RCBTB2, TRIM62, SLC12A9, SLC22A17, MDFIC, GGT1, CLSTN2, DLC1, POFUT2, IRF5, TCF7L2, TANC1, SLC25A10, TCF12, IRS1, NDRG2, AP1S1, HEPACAM, CASKIN2, LINGO4, BRINP2, TNFRSF9, PAQR6, CD93, ACSL3, CA8, CAMKK1, ARFRP1, THAP4, PLD5, ERO1B, SPRING1, PTMS, COL15A1, KIAA1614, PYROXD2, MN1, SLC25A25, TUBA1C, CKB, DSTYK, NXN, RAPGEFL1, PIGS, RAB8B, IFNL1, TSC22D4, ZHX1, NGEF, USP20, POC1A, SLC6A12, LMNTD1, CALCA, MTMR3, SSH1, SNX27, CDIP1, TBX1, F2R, VAT1L, NSMF, ACTR5, GFAP, UROC1, CDKN1A, CYB5R3, ARHGEF17, ACOX3, VXN, LRRN4CL, RTL6, HERC4, FRYL, RHBDL2, ADGRB2, CBFA2T2, SLC47A2, INCA1, ADGRD1, KCTD10, MYL10, SCG5, RHBDD1, SPNS3, SMAD4, ABCB8, CAMK1D, CD244, WFDC11, ZBTB20, RAB36, PARD3B, PLEKHG7, MCM7, ARID3A, CHST3, SLC8B1, CC2D2A, OLR1, NWD2, KCNK12, MAS1L, MPDZ, CD6, TAP1, PDLIM2, KRT31, ALKAL2, GAS2L1, TTC33, CAP2, LRP6, EVC, PLAGL2, GPRIN2, SAFB2, CHD7, WFDC1, XKR7, CIMIP2B, FGFR2, PPP2R1B, ZC3H7B, KLHDC4, SPON1, BTNL9, KPTN, RGMA, PGLYRP2, ARHGAP1, MCTP1, HERPUD2, UGT8, BMPER, GNL1, GRK4, RPL18, RADIL, MRPL57, ITPR2, ARC, GSG1L, TRAPPC9, PLCB2, CCBE1, NDOR1, ADIG, ARID5B, CHGA, GHRL, YTHDF3, NDUFS8, MMRN1, PGM5, DPYD, TNFAIP2, FNIP2, MAF, ITIH3, SH2D6, GPR21, KDM2A, FURIN, PLD6, ABCA2, XRCC1, BRSK2, DICER1, INTS3, PDE6H, ASPDH, HAPLN1, ITGBL1, GTF2F2, CPNE4, GRIP1, SHISA4, ANGPT1, CTSZ, BIN3, CACNA2D3, CMTM8, SLC5A9, NENF, NKAIN4, SOCS2, HOPX, NTN3, OR4N5, CSNK1E, INSM1, SLC6A1, GPM6A, ZMAT3, CLUL1, PHPT1, GXYLT2, ARHGAP23, SPRY2, RET, B4GALNT1, FAM178B, PNRC1, PDE4B, MSRA, CLEC10A, LAG3, FXYD1, MFAP4, PCBP4, ESR2, PXN, CABLES2, CHFR, GJC1, LRRC24, SLC2A5, SCIMP, PCK1, ZNF532, CHD4, COP1, VENTX, DNHD1, MAP3K11, LRMDA, PDXP, ACAP3, COLQ, SLC25A18, C1orf115, TNFRSF10C, YEATS4, PHC1, ADCY9, DCTN1, HLA-DPB1, SLCO2B1, PLXNB1, SLC4A4, C20orf204, CLK3, CIB2, AIRE, CHRNA1, PAIP2, CPEB3, TTLL6, ATOSA, KLHL5, PXDN, ADAMTSL1, FMNL1, ENTPD2, NKX6-2, PUF60, FXYD6, KRT72, CABCOCO1, TMEM120A, FEZF2, ADCY3, BHLHE41, MUC16, CYP11B1, ANKRD13A, SLC46A1, GPR161, CDC42EP3, DCHS1, SLC1A7, DCLK2, ACSBG1, AGPAT5, GLRX, INPP5B, DHX35, TNFRSF1A, MMP24, LARP7, NFIA, CCL5, MEIS2, NFATC1, RB1, TRAF7, PTPRG, ADCY8, SGSM2, MAP1LC3B, ARHGEF26, ARHGAP31, SLA, IQGAP1, RALGDS, BCAR3, CD34, CDO1, BRD1, USP43, MPL, AKR7A2, TUB, FABP7, GDF11, GRAMD4, DPP9, TMPRSS5, LIMCH1, ASTN2, DHRS3, LPIN1, TGFB2, USP2, MAL, STPG1, EDN2, RTN3, MICB, GRK5, DTYMK, CELSR1, CAPS, NEK4, CCDC88C, SPN, LOXL3, TCHH, MRPS11, GLIS1, SON, CAPN10, CBX5, RBM19, GAMT, SKAP1, DUSP18, GPR65, TAFA1, BIRC5, RILPL2, MDN1, ELMO3, NPAS3, LRRC61, RRM2, CLNK, DRD2, SERPINF2, NTSR2, CROCC, GLYCTK, RCAN2, TUBB8, PRDM15, HSD11B1, LIG4, CYRIA, LRTM2, MTNR1B, NTAQ1, RFC4, MAP3K1, AGTR1, RASGEF1C, MAPK7, FBXL19, GINS4, NCEH1, SS18L1, ABHD14A, AFAP1, CYP2S1, TCP11, CFAP45, LOC728392, OR2H1, TLN2, SEMA4C, SFTPD, PSRC1, WBP1L, KCNJ3, LDB3, FAM120B, ATG4B, CLSTN1, CFAP221, GPX7, ATXN10, PLXNC1, OVCH1, PIK3C2G, LGALS7B, MYLK2, CELF3, MMP28, MAP4K1, MAPKAPK2, KLHL36, ZNF217, MEAF6, ERG, FHIT, PKHD1L1, KIF21A, YJEFN3, CPNE3, FOXJ1, S1PR4, LGI1, SCIN, ADAMTS3, SLC16A7, PLXNA2, GAS7, RPA2, DIPK1B, PALS1, SMTNL2, XIRP1, SRSF12, RSPO4, SSTR3, ABCA5, FBXO21, GSTA4, SLC19A1, ABTB3, SEPTIN1, KRT18, RASL11B, GPR75, KCNK5, IMMP2L, KCNB1, TMEM72, SORBS2, ARHGAP27, MESP1, OLFML2B, FRMPD2, CBLN4, VASN, KLHDC8B, PALLD, FGD2, C11orf21, GPR162, TRPM3, RBFOX1, CCDC177, TMEM91, TMEM179, ELN, NHERF1, MPP4, CD37, MOXD1, KLHL1, BIN2, BEST1, TCEA2, PKIG, ZNF44, CHRM1, SEPHS1, PREB, GNA12, INS-IGF2, ZFPM1, PRELID3A, S100A3, SLC38A8, HENMT1, BARX2, CCDC57, TG, PDE4A, SETBP1, FOXP4, HSPB9, WHRN, LRRC8E, DISP2, ARSB, SELENBP1, CDC42EP1, MICAL3, ZFAND3, TMEM88, SEC14L1, DMWD, HLA-E, NRIP3, WDR88, CLXN, FLT1, RNF175, C10orf105, WWP1, PUS1, PBX1, USP6NL, SMAD1, ARHGEF28, DCC, FEZ1, USH2A, KCNIP1, LRRC74A, TPCN1, SORCS3, ZMIZ2, NDUFV1, GPR137C, COL22A1, KCNH7, FZD7, LIMK2, CCNC, TRIM72, CLRN2, MBD6, C9, XPR1, TEAD4, SYT12, METRN, ABAT, RYR3, MMUT, MYOM2, AKT2, RAI1, CCM2, CCL2, EML6, NCDN, AXIN2, LYSMD2, NFIB, FARP2, IRF4, CNTN4, DOCK2, DISP3, IGDCC3, APOB, RSPO3, ESRRA, HPCAL1, SLF1, IQCN, DCUN1D2, FLT3, CDH17, SLC52A3, ST7, TMEM245, CCDC13, SKIDA1, ZNF787, DNAAF9, IDI1, HOXB1, CYBRD1, MCU, DTNA, CLIP1, NAV3, NOTCH1, SPC25, ZFHX3, LAMP3, STK25, ITGB3, PLEKHJ1, TAOK3, GAB1, FOXO3, KCNH2, FXYD3, GUCY2C, CARS1, TMEM132E, OAZ2, ZBTB18, FZD3, PLEKHG1, LRRN1, LYPD5, LRCH1, SATB1, IKZF1, NECTIN4, GRIN3A, WDR81, PATZ1, CRB1, BLK, OCIAD2, MAN1C1, MYC, ADARB2, MYO16, LBH, CPA2, MSI1, SLC9A9, NMU, GALK2, CDC42EP2, EPHB3, DBX1, PPP1R16B, ENTPD5, INPP5K, AJUBA, MPPED2, TMEM132B, DUSP22, PER2, RAPGEF5, MAMSTR, SLC4A11, ZNF219, GYPC, KY, ELAPOR2, SOWAHB, MGAT4C, NPM2, FARS2, NKD2, EXTL1, MAPK12, MS4A8, SPART, NDUFS6, AKIP1, FGF21, SHISA5, SYN3, DAB2IP, TFEC, NMNAT3, KRT71, UBTF, MKNK2, RMND5B, VSTM4, SLC39A14, EMID1, ADAM10, FBXW7, GSX1, FTO, SIGLEC1, GLYR1, MYH2, LGALS3BP, DENND2C, RER1, WNK4, OR10G9, NPPB, SLIT2, BUB1, PDE4D, LSAMP, SHISA7, CMTR1, METTL8, XYLT2, ADGRD2, TMEFF2, IL17RB, PPP1R17, SAXO4, NOVA1, LOXL2, PTPN6, ABLIM1, BLM, MYOC, ZACN, TTC22, KCTD15, TSPAN14, LOXL1, CD164L2, HIBADH, ZFTA, CDC42EP4, LMO4, FAM168B, CLDN14, MTMR11, SPC24, SMURF2, SAXO5, PPFIA1, ZFTRAF1, BCAT2, RGL3, FCAR, SLC35F1, DHDDS, ANKLE1, ZBTB21, HRH2, ADGRG3, GPER1, GRIK4, PREX2, SGCA, WWOX, ERCC3, NACC2, FOXN3, USP40, SCARF1, POMT2, SUSD3, ACSF3, OR14J1, LYRM4, ETFBKMT, SINHCAF, STX18, MCHR2, REPIN1, PPARD, KIRREL1, GPHA2, TM9SF1, SLC24A3, PHF7, TMEM132A, PPP1CA, OTOF, GLIS2, ST6GALNAC2, TMT1A, TBR1, HK3, JAK3, EFEMP2, ARL6IP4, UNC5A, ACSM4, MMRN2, PNMA8B, CFAP184, CCDC81, CLVS2, BTBD17, PSAP, PDIA5, LCN12, KIF1B, EFS, FAM89B, SF3A1, DEFA5, PPARGC1A, HTR2B, KCNH8, COQ8B, ANKRD40CL, ASXL1, RASSF8, EVA1A, PRTN3, KLF6, CCDC146, CALM3, COL11A1, DHCR24, GPT, TRPV3, DMTN, INPP5D, DISP1, NTRK1, LRFN1, ATP8B4, IFT38, PPP1R7, DAZAP1, SLC30A10, ZMAT5, MYO1C, MAP3K7CL, LAMC2, MAZ, SYTL1, EIF4E1B, EDC3, SLC9A1, SUN2, LDLRAD3, GRHPR, SLC17A8, EXTL3, LGALS12, TEKT5, FBXO36, LCNL1, TSPAN18, SLC29A3, GCSAML, RCSD1, STK17A, SEPTIN5, DCT, ANO10, PDZRN4, ANKFN1, MYLK4, TWSG1, TCL1B, SCARB1, BSN, SLC15A2, BORCS8-MEF2B, CCDC9, SMUG1, EFHD1, MYH15, MYO15A, MACF1, SLC17A6, NR5A1, IRGQ, SLCO2A1, POLR1D, CCL18, TRIM3, RAB31, NLRP1, KDM2B, MROH6, TTPA, FBXL6, NKAIN2, EMILIN1, PRKCB, MAPK8IP1, ASB16, PRRX2, TAL1, RAPGEF2, CTIF, ZNF844, PRLHR, CEP250, FGFRL1, GASK1B, CYGB, FOXG1, OR10C1, LRRC73, TSPYL5, FBLN1, CRTAC1, GRN, SLC30A2, CFAP157, SCGB1D2, GLRA1, VWA5B1, ALOX15B, PRKN, FAP, MNAT1, SPSB1, STMN4, NIPA1, ACAP1, ALDH18A1, BRAP, HKDC1, GNAS, TMEM120B, RUNX1, TSBP1, NKD1, CDH11, MARCHF9, SCNM1, PEX10, KAT2B, IFI16, CDK6, DOCK1, FAR1, BSG, CA12, NRP1, DEDD2, SLC5A10, MKNK1, SUSD6, RFX8, BBOX1, ZSCAN20, PIP4K2A, LPL, CFAP410, PCSK5, SEC14L3, HERC3, ARHGEF10L, COL18A1, ZFPM2, NKX2-8, ADCY7, ITGA2B, FAM107B, FAM43A, GATAD2B, CCDC8, TEDC1, FLRT1, PDSS2, TEF, FAM222A, FGD4, NETO2, BCL2L14, ANKRD46, SOD3, OR10AG1, ANKRD33B, KIAA0513, NXPH2, APOBEC2, DDIT4, DUSP10, PTGDS, IGF2BP2, PSMB8, PITPNA, WDFY4, ANKRD6, ADA2, MTR, FAM135B, MINAR1, IGFBPL1, GARNL3, CHL1, CTNNA1, PRRC2A, WNK2, SH2D7, TBC1D5, TRARG1, COL27A1, AK8, CPA6, GRIK3, KCNJ15, DNAJB2, TEX26, SPOCD1, TCFL5, IGF1, CACNA2D1, DIP2A, ABHD2, SCRG1, FGGY, C16orf82, IFT43, CHD2, NUAK1, TSPAN16, GPD1, CPLX1, SNX15, LRRC8D, INF2, KCNC4, COMT, SNTG2, AKAP8L, CREBZF, PNMA1, TTN, SUSD2, WDR86, RFTN2, CYBC1, LRRN3, FGF1, MAGI3, NRARP, RAPGEF3, SMARCB1, ALDOC, SLMAP, PPP1R3C, ETV5, PLA2G4F, DENND1C, SESTD1, SLC6A18, LFNG, APEH, RDH5, SUPT6H, RHPN1, ELAVL4, ASB13, PSORS1C1, BDH1, PTPDC1, KIAA1755, MBP, TMEM79, OTOS, NAPEPLD, TTC4, PFKFB3, CDH1, DRC1, TGFBR2, CD82, SLC6A9, NEDD4L, PALM2AKAP2, ILF3, STAT5B, NTMT2, ALPK1, CCDC28B, NAGS, ADGRG1, KATNIP, TMCC1, TBXA2R, ZHX2, ATP6V1B2, PCDHAC1, PLEKHH2, CACNA1D, CD320, RCBTB1, STON2, SPI1, OPTC, C17orf58, TIMP2, ADAMTS5, RBM20, TRIM40, EPHX1, HOOK1, CASP9, SPAG16, CCDC167, DUSP16, PALMD, RNF157, ECT2L, SDC1, SPIRE2, RLBP1, QSER1, TAS1R1, GCNT2, ITGA7, EIF4A3, CCDC136, KIAA1328, AP1S3, INHBC, TCF23, RASAL3, TBC1D16, ARHGEF12, DPH1, SLCO1C1, OSBP2, CFAP92, KCNMB4, NEO1, TRPC6, MVP, IL5RA, SNX8, ANO1, ARL15, HOMER2, CLEC2L, DNM2, IRAG1, AGAP2, FMO1, PRR5-ARHGAP8, CPA5, CALU, MYT1L, BAZ1B, AGK, OXCT1, DCAF8, AKAP19, FAIM2, LLGL1, MARCHF10, GRAMD1B, PITPNC1, SHF, ABCC5, CRTC2, KCNF1, THOC5, RAB35, OR4C15, ARF5, PSD4, PAQR4, CLDN9, C19orf25, JDP2, FILIP1, LHX3, PCNT, SNX17, ANAPC15, CREB5, PRDX1, HIPK2, RGS14, OR10V1, RRP15, RASSF1, ZNF106, DAAM2, FBXL22, LEPR, HDIP1, PDE8A, SLC18A2, DGKB, SRRM4, TLE5, PTBP1, KCNQ2, GIT1, NKX3-1, DIPK1C, EP400, NRG1, MAFG, FAM180B, AGT, ADSS1, FASTK, PDLIM5, ZNF474, SHH, RAB38, MUS81, CUL4A, TTYH2, NMRK2, CCDC24, B4GALNT4, GJC2, PLPP4, BHLHE40, KCTD1, PMP22, DYNC1I1, SLC22A7, CRHR2, PPP1R9B, GRHL3, ADAMTS19, TSPAN3, RNF130, SLX9, ZBTB46, HR, SMTN, ITGB5, ELL, ANKAR, TECTA, NHLRC4, ZFP64, LAMB2, PTGER2, RSPH14, BST2, RASGRF2, RHOJ, SEMA3F, SAP30BP, DMXL1, FOXS1, CDHR1, ZNRF1, SPATA17, CATSPERZ, SH3BP5, NAT16, CIMIP2C, SOX18, AMMECR1L, AMER3, PHF21A, S100B
